Paper: PMC10221058
Source: Rummagene, which extracts columns of genes from supplementary tables. Genes are given as human symbols even where the study used another organism, and not in the table's order.

Column: life-13-01116.nxml--Parameter
Caption: age, grade, MBOAT2 expression, CDA expression, LPCAT2 expression and B4GALT5 expression were high-risk factors (**Table 1**)  Univariate Cox analyses of the correlation between MBOAT2/CDA/LPCAT2/B4GALT5 expression and OS in PACA patientsHRagegendergradestageTNMBOAT2CDALPCAT2B4GALT5
Genes (6): MBOAT2, HR, B4GALT5, LPCAT2, CDA, TBXT
